Paper: PMC12459494
Gene lists read by software from the paper's tables and supplementary files (Rummagene). Names were converted to human gene symbols, whatever the organism studied; row order is not kept.

Column: medi-104-e44762-s001.pdf-0-Unnamed_0
Genes (8): C2 C3 C4A C5 C6 C7 C9 PML
